Gene lists read by software from the paper's tables and supplementary files (Rummagene). Names were converted to human gene symbols, whatever the organism studied; row order is not kept.

Genes (15): MT1H, MB, GRHL1, ST13, PATZ1, ELAPOR1, PLCH1, TTLL6, FGF23, AXDND1, KCNMB2, TCP1, SPDYC, CSMD3, VPS9D1
Column: 12885_2019_Article_6249.nxml--Comparison
Caption: tumor samples; five significant genes between resection and transplantation for the normal samples and 1**3**  Differentially expressed genes across clinical parametersKANK4ENSG00000134317ENSG00000103472ENSG00000100380ENSG00000161133ENSG00000100105ENSG00000274021ENSG00000204710ENSG00000275450ENSG00000278934HOXB13ENSG00000204118ENSG00000116299ENSG00000164796ENSG00000261373ENSG00000197584ENSG00000120438ENSG00000198125ENSG00000170703ENSG00000162779ENSG00000114805AL355096ENSG00000118972ENSG00000215367ENSG00000205358

Genes (16): CSMD3, GRHL1, PATZ1, TTLL6, KANK4, KCNMB2, MB, HOXB13, ELAPOR1, ST13, TCP1, PLCH1, AXDND1, SPDYC, MT1H, FGF23
Column: 12885_2019_Article_6249.nxml--Official_gene_name

Paper: PMC6816220
